Paper: PMC4702067
Gene lists read by software from the paper's tables and supplementary files (Rummagene). Names were converted to human gene symbols, whatever the organism studied; row order is not kept.

Column: v1.xml-Table_2-Alcohol-induced_increases
Genes (12): ADAMTS1 THBS1 COL1A1 CD44 SELL LAMA3 PECAM1 LAMC1 ITGA5 SPARC ADAMTS2 COL4A2

Column: v1.xml-Table_3-Alcohol-induced_increases
Genes (19): COL2A1 ITGA5 ADAMTS5 ITGB2 MMP9 COL6A1 VTN LAMB2 MMP2 ITGA4 SELP COL4A3 LAMA2 ITGB3 CCN2 FBLN1 TIMP1 CDH4 MMP14
